Paper: PMC12646677
Source: Rummagene, which extracts columns of genes from supplementary tables. Genes are given as human symbols even where the study used another organism, and not in the table's order.

Column: jci-135-189937-s025.xlsx-Feuil1-gene
Genes (377): A4GALT, CABLES1, ZNF704, SERPINF1, HPGD, TIPARP, CFAP73, ADGRG2, ABCG1, IRAG2, NFKBIZ, SRRM3, LRRN3, DGKE, LRRC31, ASIC1, SCIMP, LACC1, AK4, CD83, CCL23, UCN2, CTTNBP2, SERPINB2, ADAMTS7, B4GALT6, MN1, MACC1, SLC16A6, ABI3, EGR2, ITGA11, CARD10, ARG2, GADD45GIP1, DAB2IP, MYLIP, SOD2, LDLR, INSIG1, CXCL11, FCGR2B, FUCA1, TAF4B, SEZ6, PEAK3, MSMO1, NOTCH1, CDC25B, MYC, KIT, ADAMDEC1, CLIC3, CMTM1, CACNG8, GPR18, TNFSF4, TNIP3, PKIG, RAB7B, ABHD12, APOBEC3A, RARG, LILRA5, OLIG2, APOBEC3B, GPR160, TRERF1, MROH8, PHOSPHO1, CCDC170, BAIAP2, CH25H, HES1, RSAD2, PNOC, SMPDL3A, CCL8, NOCT, CCNE2, TNFSF10, NFXL1, PLA2G4A, WWC3, CCDC68, GAD1, IGFBP4, GPR82, FRY, PLIN4, SHB, SOCS3, SERPINE1, S100A3, THBS1, LY6K, RCBTB2, ABCB4, GLIS2, STOX2, RGS12, VEGFB, DHCR24, XYLT1, OR2W3, CD101, SASH1, SRGAP3, FAM135B, COBLL1, CHRD, CFAP91, ETV3L, TLR9, HK2, TNFAIP6, KCNJ2, PROC, IGSF10, ABCG2, GAS7, ALDH1B1, NCF4, GNGT2, BHLHE41, MYOM1, PRXL2A, KCNAB2, TNS4, P2RY6, GSTA4, ASB2, OLIG1, STAB1, NQO1, ZNF395, BBS5, PLAC8, LHX4, CREB3L1, IRX5, MFSD2A, HIC1, NT5DC2, EVC, FARP1, IL6, ACOD1, TCHH, TNFRSF12A, EDA2R, IFNB1, BATF3, MCM2, NFE2, MUC1, CCDC102B, KIAA1671, KIR3DL2, ASAP2, CST6, FCGBP, PDZD7, AHRR, IFIT2, JARID2, CCL4, RUNX3, F2RL3, ZNF564, RCVRN, S1PR3, TGM5, METAP1D, EDN1, NAB2, EPB41L3, SUCNR1, ACSL1, ITGB7, MAFF, CORIN, IFIT1, DIRAS1, PDPN, KIAA0930, FFAR2, CAMKK1, MET, TRIM71, EDC3, HIPK2, SULT1B1, RASAL1, POU2F2, UQCC5, KIR2DL4, NRARP, RNF144B, TMEM97, NPAS1, AICDA, SLFN5, MMP25, EVL, DDIT4L, TPRA1, DUSP16, PTGES, PTX3, HBEGF, TMIGD3, VRK2, GPR68, SYT6, AIFM2, S1PR2, LRG1, TNFSF14, SNAI3, TIFAB, LINGO3, CCL3, YPEL4, CYP1A1, FAH, PDGFC, TSPAN15, FAM20C, CX3CR1, E2F2, DAGLA, HIVEP3, CD80, STEAP3, IRS1, ABCC4, HR, PDGFB, CD93, SHISAL1, EXOSC5, G0S2, EXT1, CRISPLD2, TCAF2, CXCL10, ABCB6, GPR15, MYO16, PPP1R14B, CD226, SLC38A5, TMEM123, MS4A7, CNR2, GNB3, HTR1F, NIPAL1, PTGFRN, CASTOR1, FFAR3, DIPK2A, MYOF, GADL1, PHLDB1, MCTP2, IGF1, ADAM28, PTK2, NEXN, LEKR1, CARD16, CACNG6, SH3BP4, PFKFB4, OSBPL10, CHAC1, PODXL2, KCNJ11, GPR183, RND1, AQP9, MRO, SLC44A1, PCDH9, TNFSF18, CYP1B1, IFIT3, CXCL9, SLC39A8, MARCKS, C5AR2, CAMK2D, NRP2, DNAAF1, HGFAC, C17orf67, ARMC9, HEYL, ATP9A, GJB2, IL19, LPAR6, ARHGAP6, RTN4RL2, IGFLR1, CDT1, DEPDC7, PPP1R17, CMKLR1, TTC9, ADORA3, VGF, IL4I1, HS3ST1, CCL3L3, GPR31, TIPE1, HHLA2, CCL2, PDLIM4, SERPINB10, GFRA2, FCRLB, PDE4B, CLCN4, ANTXR1, PDGFRL, P2RX5, LIMS2, EMP2, TGM3, ALPK2, HPD, THBD, TMEM45B, STEAP4, ATP6V0D2, CD109, P2RY11, SLC23A2, FABP3, KIR2DS4, FANCL, ZC3H11B, CYP19A1, IL24, L1CAM, ANGPTL6, ARL4C, FCAR, NISCH, IPCEF1, SSPN, ABCA6, SEMA4C, CD40, KIR2DL1, SEMA6B, PMP22, EPGN, IL1RN, CCL4L2, HTR2B, PLIN5, TNF, ELFN1, TNFSF15, CPXM1, PSCA, BNC2, ARHGEF17, APOL4, NEURL3, LRP5, COL23A1

Column: jci-135-189937-s027.xlsx-Feuil1-Pan-tissue_AhR_activation
Genes (150): GNA13, CD8A, PCK2, TJP1, SORL1, ACTA2, NQO1, PNPLA7, NEDD9, NOS3, EGFR, HSPB2, TIPARP, PLA2G4A, IL1R2, AREG, HES1, XDH, ABCC4, NANOG, HIF1A, RSPO3, MSI2, RFC3, FOXA1, PRDM1, IKZF3, SH3KBP1, FAT1, PHGDH, ATP5ME, FGFR2, SPRR2D, TXNRD1, FAS, TGM1, KMO, SOCS2, ZIC3, CAV1, SCIN, EREG, CYBB, AHRR, SMAD3, CYP1A1, VAV3, NR1H4, CCL5, THBS1, FPR2, CFTR, CYP1B1, FOS, SERPINB2, ARG2, EBF1, TGFBI, IRF8, PIWIL1, LTBP1, F3, SLC7A5, SMAD7, CCND1, IGF2, JUP, PDS5B, NPTX1, CYP2E1, BCL6, LHCGR, ID1, GFI1, BLNK, LEPR, AHR, NR3C1, IL6, HSD17B4, ABCG2, DKK3, UGT1A6, NCOA2, NRIP1, IL1B, NCOR2, POLK, ATP6AP2, GATA3, LPL, BCL11B, PER1, CYP19A1, TH, CD36, NFE2L2, MYC, IL2, NOS1, HMOX1, ATP12A, LIFR, NR1H3, MID1, GSTM1, CARD11, CD3E, HLA-DRB4, EPGN, STC2, LYN, CDK4, FBXO32, AMIGO2, RARA, SLC3A2, ADM, ID2, PDE2A, DUOX2, NDRG1, PIWIL2, PAX5, KIT, AQP3, KDM1A, ALDH3A1, IGFBP1, CYP3A4, INSIG1, PCK1, ATP5IF1, REL, OVOL1, BCL2, NSDHL, SOS1, DLX3, GHR, JAG1, CDKN1A, CXCL2, ESR1, BRCA1, KIAA1549, PTGS2, CYP2B6, SCARB1, PPARGC1A

Column: jci-135-189937-s027.xlsx-Feuil1-AhR_activation_in_monocytes
Genes (229): LDLR, TNS4, ZNF395, TMEM97, DGKE, ASIC1, PROC, GNGT2, CDT1, TMEM123, OR2W3, MYO16, INSIG1, DHCR24, DDIT4L, IGSF10, SLC44A1, LHX4, GNB3, NISCH, PHLDB1, APOL4, IL19, ITGA11, A4GALT, RASAL1, TMIGD3, YPEL4, EPGN, TNFSF14, LPAR6, RARG, FCRLB, HPGD, GAD1, ARMC9, KCNAB2, AIFM2, CMKLR1, FRY, TIPE1, XYLT1, SH3BP4, TNFRSF12A, NQO1, BHLHE41, NT5DC2, MUC1, RCBTB2, ARL4C, PHOSPHO1, CHRD, PFKFB4, PMP22, ADAMDEC1, ADAM28, TRERF1, CTTNBP2, CCDC102B, NAB2, FARP1, L1CAM, GLIS2, SEMA6B, PLA2G4A, CAMKK1, ABCG2, HR, NPAS1, ZNF564, ELFN1, ARHGEF17, LRG1, CABLES1, IPCEF1, IL24, MSMO1, LRRC31, C5AR2, F2RL3, CD109, LEKR1, CFAP73, SHB, SERPINF1, HES1, TPRA1, PLIN4, RGS12, HGFAC, STOX2, KIR2DL1, LACC1, TCAF2, RAB7B, CD226, ATP9A, S1PR2, HS3ST1, PSCA, HIC1, TCHH, ALPK2, CARD16, JARID2, SASH1, E2F2, ABCC4, KCNJ11, NCF4, SLC38A5, MCM2, ABCB6, PLIN5, P2RY11, TSPAN15, ANGPTL6, ADORA3, IRX5, MROH8, FCAR, ANTXR1, MYOF, GPR160, HIPK2, UQCC5, TGM3, CLIC3, SERPINB10, ADGRG2, KIR2DS4, NFE2, TLR9, SLC16A6, FANCL, CRISPLD2, EVL, VGF, ITGB7, EPB41L3, HPD, ABHD12, CD101, CREB3L1, PDGFC, CYP1B1, LRP5, PDGFB, TGM5, VRK2, CACNG6, MAFF, NIPAL1, P2RY6, PDZD7, ASB2, ARHGAP6, LIMS2, PNOC, HBEGF, PTGFRN, LRRN3, DIRAS1, CDC25B, ABCB4, CARD10, MYOM1, ABI3, BAIAP2, COL23A1, EVC, FAM20C, AHRR, PDLIM4, SEMA4C, PCDH9, EGR2, HK2, SLC23A2, C17orf67, GADL1, EDC3, MN1, CORIN, PDPN, RTN4RL2, IGFLR1, MET, NFXL1, TIPARP, TMEM45B, OSBPL10, DAGLA, FAH, VEGFB, KIR3DL2, SEZ6, RCVRN, SYT6, ZNF704, FCGR2B, GPR68, SERPINB2, KIAA0930, MMP25, CLCN4, LY6K, GFRA2, SRRM3, GAS7, RUNX3, IGF1, KIAA1671, P2RX5, STAB1, S100A3, FABP3, KIR2DL4, ADAMTS7, WWC3, SSPN, NOTCH1, THBS1, SULT1B1, EMP2, CCNE2, KIT, PPP1R14B, BNC2

Column: jci-135-189937-s027.xlsx-Feuil1-Hallmark_TNF_signaling
Genes (171): IL23A, CCNL1, CCND1, SQSTM1, DENND5A, TRIP10, TLR2, B4GALT1, CLCF1, SOD2, SLC2A6, BHLHE40, MAP2K3, REL, KLF4, ATF3, CCL4, DRAM1, NFE2L2, SERPINB2, GFPT2, KLF2, GCH1, VEGFA, FOSL1, NR4A2, FOSB, LITAF, TAP1, F3, TNFAIP8, ZC3H12A, IFIH1, EIF1, SERPINB8, PLAUR, SLC16A6, MXD1, CD80, FOS, MAFF, EGR3, PANX1, LAMB3, TNFAIP2, GADD45B, CXCL1, BTG1, ETS2, IL1B, PMEPA1, CD44, BTG3, EFNA1, AREG, SMAD3, TNFAIP3, SPSB1, GEM, SPHK1, SDC4, CD69, SGK1, BTG2, TSC22D1, PLPP3, IER3, NINJ1, CXCL2, MCL1, NFKBIA, TRAF1, BCL6, PDE4B, IL6ST, KYNU, PLAU, PNRC1, BIRC3, BCL3, TNIP1, CXCL3, IER2, RNF19B, ZFP36, PER1, NFKB1, TUBB2A, TNFRSF9, ZBTB10, RELB, NR4A3, STAT5A, DUSP2, PHLDA2, EHD1, JAG1, SOCS3, DUSP4, IFIT2, MSC, MAP3K8, ID2, NFAT5, NFKB2, CCL20, DUSP5, DNAJB4, TANK, KLF6, SLC2A3, IRF1, PDLIM5, PLEK, FOSL2, IL7R, CXCL6, CSF1, GADD45A, ICAM1, LDLR, NAMPT, NR4A1, KDM6B, CCL5, CCL2, LIF, TNFAIP6, PFKFB3, ABCA1, CCRL2, PHLDA1, HBEGF, PTPRE, PTGER4, CD83, KLF10, TIPARP, IL18, TRIB1, HES1, F2RL1, ACKR3, INHBA, ATP2B1, NFKBIE, PLK2, TGIF1, RIPK2, CDKN1A, SIK1, B4GALT5, CXCL11, CCN1, BCL2A1, OLR1, RCAN1, MYC, TNC, ICOSLG, SAT1, CFLAR, PTGS2, RELA, IL15RA, IL6, EGR2, TNIP2, BIRC2, IFNGR2, TNF

Column: jci-135-189937-s027.xlsx-Feuil1-Hallmark_Interferon-alpha_response
Genes (93): IL4R, NMI, PNPT1, MVB12A, GBP4, PSME2, CCRL2, IFI35, RNF31, IFI44L, IFIT2, ISG20, IFI44, IFITM2, LAP3, IRF1, CD74, LY6E, IFI30, PSMA3, ELF1, LPAR6, EPSTI1, TXNIP, CD47, TRIM25, CASP8, IRF9, WARS1, IFITM1, NCOA7, IL15, UBE2L6, ADAR, CXCL11, PARP12, PLSCR1, CMTR1, UBA7, STAT2, PSMB8, HELZ2, MX1, BATF2, TRIM26, TRIM21, C1S, CMPK2, IL7, PSME1, CSF1, TAP1, GBP2, TDRD7, MOV10, IFITM3, SAMD9L, OGFR, IFI27, B2M, LAMP3, LGALS3BP, CNP, IRF7, PROCR, RSAD2, TRIM14, SELL, HERC6, IFIH1, BST2, PARP14, TRAFD1, TENT5A, SP110, OASL, GMPR, ISG15, PARP9, IFIT3, CASP1, HLA-C, DHX58, DDX60, NUB1, TRIM5, IRF2, PSMB9, SLC25A28, EIF2AK2, RIPK2, TMEM140, SAMD9
